Gene lists read by software from the paper's tables and supplementary files (Rummagene). Names were converted to human gene symbols, whatever the organism studied; row order is not kept.

Genes (14): C6, CLIC1, TWF1, CD4, C6orf47, C5, PRB3, CD1A, C3, GPANK1, C2, C4A, BAG6, SLC25A5
Column: 41467_2024_48012_MOESM5_ESM.xlsx-Fig_2f-Indel_frequency_analyzed_by_Outknocker

Paper: PMC11076584
